Paper: PMC6458987 (part 1 of 2)
Gene lists read by software from the paper's tables and supplementary files (Rummagene). Names were converted to human gene symbols, whatever the organism studied; row order is not kept.

Column: mmc2.xlsx-4hpi-uninfect_quantitative-ENSGid; mmc2.xlsx-18hpi-uninfected_quantitative-ENSGid
Caption: See also Figure S2 and **Table S1**  Table S1. The RBPome of SINV-Infected HEK293 Cells, Related to Figure 2Quantitative and semiquantitative analyses of RBPome at 4 and 18 hpi compared to uninfected cells, using cRIC
Genes (738): AATF ABCF1 ABLIM1 ABT1 ACLY ACOT7 ACTG1 ACTR3C ADAR ADCK2 ADGRB3 AFDN AGL AGO2 AHCY AHNAK AKAP1 AKAP8L ALDH18A1 ALDOA ALDOC ALYREF ANKHD1 ANKRD17 ANXA2 AP3D1 APEX1 API5 APOBEC3B APOBEC3C APOBEC3F AQR ARHGDIA ARHGEF1 ATP1A1 ATP5F1A ATP5F1B ATP6V0C ATXN2 ATXN2L AZGP1 BAZ1B BCLAF1 BMS1 BNC1 BOP1 BRIX1 BST2 BTF3 BTF3L4 BYSL C11orf68 C9orf43 CAPRIN1 CASP14 CCAR2 CCDC137 CCDC59 CCT3 CD1E CD81 CDC27 CDK18 CEBPZ CELF1 CELF2 CFL1 CHD1 CHTOP CIRBP CISD1 CKAP4 CKAP5 CKB CLTC CNBP CNOT1 COPA COPS3 COXFA4 CSDE1 CSE1L CST4 CSTA CSTF1 CSTF2 CSTF2T CTSA CYB5R3 DAD1 DAZAP1 DBI DCAF13 DCD DDOST DDX1 DDX10 DDX17 DDX18 DDX21 DDX24 DDX27 DDX31 DDX39B DDX3X DDX5 DDX50 DDX51 DDX54 DDX55 DDX56 DDX6 DGAT2L6 DHX15 DHX29 DHX30 DHX36 DHX37 DHX57 DHX8 DHX9 DIMT1 DKC1 DNTTIP2 DRG1 DSG1 DSP DYNC1H1 DZIP3 EBNA1BP2 EDF1 EEF1A1 EEF1G EEF2 EIF2AK2 EIF2D EIF2S2 EIF3A EIF3C EIF3D EIF3E EIF3G EIF3J EIF3L EIF4A1 EIF4B EIF4G1 EIF4G2 EIF4G3 EIF4H EIF5A EIF5B ELAVL1 ELAVL2 EMG1 ENO1 ERAL1 ESF1 ESRP2 EWSR1 EXOSC10 EXOSC2 FABP5 FAM120A FAM120C FAM186A FARSB FASN FASTKD2 FASTKD4 FBL FBLL1 FCF1 FES FLNA FMR1 FSCN1 FTSJ3 FUBP1 FUBP3 FUS FXR1 FXR2 FYTTD1 G3BP1 G3BP2 GANAB GAPDH GAR1 GCN1 GDI2 GEMIN5 GIGYF2 GNL2 GNL3 GNL3L GPATCH4 GRSF1 GRWD1 GSPT1 GSPT2 GTPBP1 GTPBP4 H1-0 H1-10 H1-2 H1-4 H1-5 H4C8 HABP4 HACD3 HAT1 HDLBP HEATR1 HEATR5B HECW2 HELZ2 HERC5 HMGB1 HMGB2 HNRNPA0 HNRNPA1 HNRNPA2B1 HNRNPA3 HNRNPAB HNRNPC HNRNPD HNRNPDL HNRNPF HNRNPH1 HNRNPH2 HNRNPH3 HNRNPK HNRNPL HNRNPLL HNRNPM HNRNPR HNRNPU HNRNPUL1 HSP90AA1 HSP90AB1 HSPA5 HSPA6 HSPA8 IFI16 IFIT5 IGF2BP1 IGF2BP2 IGF2BP3 IGHMBP2 ILF2 ILF3 IMP3 IPO4 IQCN ISG20L2 JUP KHDRBS1 KHSRP KIAA1614 KIF1C KPNA2 KPRP KRI1 KRR1 KTN1 LAMB1 LARP1 LARP1B LARP4 LARP4B LARP7 LBR LDHA LDHB LIN28B LRPPRC LRRC45 LRRC47 LRRC59 LSM14A LSM14B LSM4 LSM5 LSM6 LSM8 LTN1 LYAR LYZ MACROH2A1 MAK16 MANF MAP1S MARS1 MATR3 MBNL1 MCM3 MCM7 MDH1 MDH2 MECOM MEX3C MIF MKI67 MKRN2 MOV10 MPHOSPH10 MRPL1 MRPL13 MRPL2 MRPL22 MRPL23 MRPL27 MRPL3 MRPL37 MRPL4 MRPL41 MRPL42 MRPL43 MRPL48 MRPL57 MRPS11 MRPS18A MRPS27 MRPS5 MRPS9 MSH6 MSI1 MSI2 MSN MTDH MTPAP MTREX MYBBP1A MYEF2 MYH8 MYH9 MYT1L NACA NAT10 NDUFS1 NEMF NFX1 NGDN NIFK NKRF NME1 NME1-NME2 NMT1 NOB1 NOC3L NOC4L NOL10 NOL11 NOL6 NOL8 NOL9 NOLC1 NONO NOP14 NOP16 NOP2 NOP53 NOP56 NOP58 NOP9 NPM1 NSA2 NSUN2 NSUN5 NUCLEOLIN NUDT21 NUFIP2 NXF1 NYNRIN OLA1 OSBPL2 OVCA2 PA2G4 PABPC1 PABPC4 PABPN1 PAICS PARP1 PATL1 PCBP1 PCBP2 PCBP3 PCNA PCYT2 PDAP1 PDCD11 PDIA6 PEBP1 PES1 PFKP PFN1 PGAM1 PGK1 PHB2 PHF5A PKM POLDIP3 POLR2A POLR2B POLRMT PPIA PPIB PPL PPP1R10 PRDX1 PRDX2 PRDX4 PRDX6 PRKDC PRMT1 PRPF8 PRR3 PRRC2A PRRC2C PSMC2 PSMD3 PSPC1 PSTPIP2 PTBP1 PTBP2 PTBP3 PTCD3 PUF60 PUM1 PUM2 PUM3 PURA PURB PUS7 PWP2 PYM1 QTRT1 R3HDM1 R3HDM2 RAB5C RACK1 RALY RAN RARS1 RAVER1 RBM10 RBM12 RBM12B RBM14 RBM15 RBM15B RBM19 RBM20 RBM22 RBM28 RBM3 RBM34 RBM38 RBM39 RBM4 RBM42 RBM45 RBM47 RBM4B RBMS1 RBMS2 RBMX RBMXL1 RC3H2 RCC1 RCC2 REXO4 RNMT RNPS1 RO60 RPA1 RPF1 RPF2 RPL10 RPL10A RPL11 RPL12 RPL13 RPL13A RPL14 RPL15 RPL17 RPL18 RPL18A RPL19 RPL21 RPL22 RPL22L1 RPL23 RPL23A RPL24 RPL27 RPL27A RPL28 RPL29 RPL3 RPL30 RPL31 RPL32 RPL34 RPL35 RPL36 RPL38 RPL39 RPL4 RPL5 RPL6 RPL7 RPL7A RPL7L1 RPL8 RPL9 RPLP0 RPN1 RPS10 RPS11 RPS12 RPS13 RPS14 RPS15 RPS15A RPS16 RPS17 RPS19 RPS2 RPS20 RPS23 RPS24 RPS25 RPS26 RPS27 RPS27A RPS28 RPS3 RPS3A RPS4X RPS5 RPS6 RPS7 RPS8 RPS9 RPSA RRBP1 RRP1 RRP12 RRP15 RRP1B RRP36 RRP7A RRP8 RRS1 RSL1D1 RTCB RTL5 RTTN S100A8 S100A9 SAFB SAFB2 SDAD1 SEC22B SEC63 SERBP1 SF1 SF3A1 SF3A3 SF3B1 SF3B2 SF3B4 SF3B6 SFPQ SKIC2 SLC25A11 SLC25A3 SLC25A5 SLC25A6 SLIRP SMARCA2 SMCHD1 SMOC2 SND1 SNRNP200 SNRNP70 SNRPA1 SNRPB SNRPD1 SNRPD2 SNRPD3 SNRPE SNRPF SNRPG SNU13 SPATS2L SPEN SPOUT1 SPP2 SRP54 SRP72 SRPK1 SRPRA SRSF1 SRSF10 SRSF12 SRSF2 SRSF3 SRSF4 SRSF5 SRSF6 SRSF7 SRSF8 SRSF9 SSB SSBP1 SSR1 SSRP1 STAU1 STAU2 STRAP STRBP STT3B SUGP2 SUMO1 SUPT16H SUPT5H SURF4 SURF6 SYNCRIP SYNE1 SYNE2 TACO1 TAF15 TAGLN2 TARDBP TBL2 TCEA1 TCOF1 TCP1 TECR TENT4B TEX12 THEMIS THOP1 THRAP3 TIA1 TIAL1 TKT TMA7 TMED10 TMEM33 TNPO1 TOMM22 TOP2A TOP3B TP53 TRA2A TRA2B TRIM25 TRIM56 TRMT10C TRMT1L TRMT2A TRUB2 TSLIG3A TSLIG3B TSPAN10 TSR1 TTN TUBB4B TUFM TUT4 TUT7 TXN U2AF1 U2AF2 UBA1 UBAP2 UBAP2L UPF1 URB1 USP10 USP33 UTP11 UTP14A UTP15 UTP18 UTP20 UTP3 UTP4 UTP6 VCP VDAC1 VIM VPS13C VPS26A VPS4A WDR1 WDR3 WDR33 WDR43 WDR75 XPO1 XPO5 XRCC5 XRCC6 XRN1 XRN2 YBX1 YBX2 YBX3 YLPM1 YTHDC1 YTHDC2 YTHDF1 YTHDF2 YTHDF3 YWHAE ZC3H11A ZC3H14 ZC3H15 ZC3H7A ZC3H7B ZC3HAV1 ZCCHC3 ZCCHC7 ZCRB1 ZFR ZNF326 ZNF385B ZNF44 ZNF568 ZNF622 ZNFX1

Column: mmc2.xlsx-4hpi-uninfect_quantitative-symbol; mmc2.xlsx-18hpi-uninfected_quantitative-symbol
Genes (751): AATF ABCF1 ABLIM1 ABT1 ACLY ACOT7 ACTG1 ACTR3C ADAR ADCK2 ADGRB3 AFDN AGL AGO2 AHCY AHNAK AKAP1 AKAP8L ALDH18A1 ALDOA ALDOC ALYREF ANKHD1 ANKRD17 ANXA2 AP3D1 APEX1 API5 APOBEC3B APOBEC3C APOBEC3F AQR ARHGDIA ARHGEF1 ATP1A1 ATP5F1A ATP5F1B ATP6V0C ATXN2 ATXN2L AZGP1 BAZ1B BCLAF1 BMS1 BNC1 BOP1 BRIX1 BST2 BTF3 BTF3L4 BYSL C11orf68 C9orf43 CAPRIN1 CASP14 CCAR2 CCDC137 CCDC59 CCT3 CD1E CD81 CDC27 CDK18 CEBPZ CELF1 CELF2 CFL1 CHD1 CHTOP CIRBP CISD1 CKAP4 CKAP5 CKB CLIC1 CLTC CNBP CNOT1 COPA COPS3 COXFA4 CSDE1 CSE1L CST4 CSTA CSTF1 CSTF2 CSTF2T CTSA CYB5R3 DAD1 DAZAP1 DBI DCAF13 DCD DDOST DDX1 DDX10 DDX17 DDX18 DDX21 DDX24 DDX27 DDX31 DDX39B DDX3X DDX5 DDX50 DDX51 DDX52 DDX54 DDX55 DDX56 DDX6 DGAT2L6 DHX15 DHX29 DHX30 DHX36 DHX37 DHX57 DHX8 DHX9 DIMT1 DKC1 DNTTIP2 DRG1 DSG1 DSP DYNC1H1 DZIP3 EBNA1BP2 EDF1 EEF1A1 EEF1G EEF2 EIF2AK2 EIF2D EIF2S2 EIF3A EIF3C EIF3D EIF3E EIF3G EIF3J EIF3L EIF4A1 EIF4B EIF4G1 EIF4G2 EIF4G3 EIF4H EIF5A EIF5B ELAVL1 ELAVL2 EMG1 ENO1 ERAL1 ESF1 ESRP2 EWSR1 EXOSC10 EXOSC2 FABP5 FAM120A FAM120C FAM186A FARSB FASN FASTKD2 FASTKD4 FBL FBLL1 FCF1 FES FLNA FMR1 FSCN1 FTSJ3 FUBP1 FUBP3 FUS FXR1 FXR2 FYTTD1 G3BP1 G3BP2 GANAB GAPDH GAR1 GCN1 GDI2 GEMIN5 GIGYF2 GNL2 GNL3 GNL3L GPATCH4 GRSF1 GRWD1 GSPT1 GSPT2 GTPBP1 GTPBP4 H1-0 H1-10 H1-2 H1-4 H1-5 H4C8 HABP4 HACD3 HAT1 HDLBP HEATR1 HEATR5B HECW2 HELZ2 HERC5 HMGB1 HMGB2 HNRNPA0 HNRNPA1 HNRNPA2B1 HNRNPA3 HNRNPAB HNRNPC HNRNPD HNRNPDL HNRNPF HNRNPH1 HNRNPH2 HNRNPH3 HNRNPK HNRNPL HNRNPLL HNRNPM HNRNPR HNRNPU HNRNPUL1 HSP90AA1 HSP90AB1 HSPA5 HSPA6 HSPA8 IFI16 IFIT5 IGF2BP1 IGF2BP2 IGF2BP3 IGHMBP2 ILF2 ILF3 IMP3 IPO4 IQCN ISG20L2 JUP KHDRBS1 KHSRP KIAA1614 KIF1C KPNA2 KPRP KRI1 KRR1 KTN1 LAMB1 LARP1 LARP1B LARP4 LARP4B LARP7 LBR LDHA LDHB LIN28B LRPPRC LRRC45 LRRC47 LRRC59 LSM14A LSM14B LSM2 LSM4 LSM5 LSM6 LSM8 LTN1 LYAR LYZ MACROH2A1 MAK16 MANF MAP1S MATR3 MBNL1 MCM3 MCM7 MDH1 MDH2 MECOM MEX3C MIF MKI67 MKRN2 MOV10 MPHOSPH10 MRPL1 MRPL13 MRPL2 MRPL22 MRPL23 MRPL27 MRPL3 MRPL37 MRPL4 MRPL41 MRPL42 MRPL43 MRPL45 MRPL48 MRPL57 MRPS11 MRPS18A MRPS27 MRPS5 MRPS9 MSH6 MSI1 MSI2 MSN MT-ATP6 MT-CO2 MTDH MTPAP MTREX MYBBP1A MYEF2 MYH8 MYH9 MYT1L NACA NAT10 NDUFS1 NEMF NFX1 NGDN NIFK NKRF NME1 NME1-NME2 NMT1 NOB1 NOC3L NOC4L NOL10 NOL11 NOL6 NOL8 NOL9 NOLC1 NONO NOP14 NOP16 NOP2 NOP53 NOP56 NOP58 NOP9 NPM1 NSA2 NSUN2 NSUN5 NUCLEOLIN NUDT21 NUFIP2 NXF1 NYNRIN OLA1 OSBPL2 OVCA2 PA2G4 PABPC1 PABPC4 PABPN1 PAICS PARP1 PATL1 PCBP1 PCBP2 PCBP3 PCNA PCYT2 PDAP1 PDCD11 PDIA6 PEBP1 PES1 PFKP PFN1 PGAM1 PGK1 PHB2 PHF5A PKM POLDIP3 POLR2A POLR2B POLRMT PPIA PPIB PPL PPP1R10 PRDX1 PRDX2 PRDX4 PRDX6 PRKDC PRMT1 PRPF8 PRR3 PRRC2A PRRC2B PRRC2C PRSS57 PSMC2 PSMD3 PSPC1 PSTPIP2 PTBP1 PTBP2 PTBP3 PTCD3 PUF60 PUM1 PUM2 PUM3 PURA PURB PUS7 PWP2 PYM1 QTRT1 R3HDM1 R3HDM2 RAB5C RACK1 RALY RAN RARS1 RAVER1 RBM10 RBM12 RBM12B RBM14 RBM15 RBM15B RBM19 RBM20 RBM22 RBM28 RBM3 RBM34 RBM38 RBM39 RBM4 RBM42 RBM45 RBM47 RBM4B RBMS1 RBMS2 RBMX RBMXL1 RC3H2 RCC1 RCC2 REXO4 RNMT RNPS1 RO60 RPA1 RPF1 RPF2 RPL10 RPL10A RPL11 RPL12 RPL13 RPL13A RPL14 RPL15 RPL17 RPL18 RPL18A RPL19 RPL21 RPL22 RPL22L1 RPL23 RPL23A RPL24 RPL27 RPL27A RPL28 RPL29 RPL3 RPL30 RPL31 RPL32 RPL34 RPL35 RPL36 RPL38 RPL39 RPL4 RPL5 RPL6 RPL7 RPL7A RPL7L1 RPL8 RPL9 RPLP0 RPN1 RPS10 RPS11 RPS12 RPS13 RPS14 RPS15 RPS15A RPS16 RPS17 RPS18 RPS19 RPS2 RPS20 RPS23 RPS24 RPS25 RPS26 RPS27 RPS27A RPS28 RPS3 RPS3A RPS4X RPS5 RPS6 RPS7 RPS8 RPS9 RPSA RRBP1 RRP1 RRP12 RRP15 RRP1B RRP36 RRP7A RRP8 RRS1 RSL1D1 RTCB RTL5 RTTN S100A8 S100A9 SAFB SAFB2 SDAD1 SEC22B SEC63 SERBP1 SF1 SF3A1 SF3A3 SF3B1 SF3B2 SF3B4 SF3B6 SFPQ SH2D3A SH2D3C SKIC2 SLC25A11 SLC25A3 SLC25A5 SLC25A6 SLIRP SMARCA2 SMCHD1 SMOC2 SND1 SNRNP200 SNRNP70 SNRPA1 SNRPB SNRPD1 SNRPD2 SNRPD3 SNRPE SNRPF SNRPG SNU13 SPATS2L SPEN SPOUT1 SPP2 SRP54 SRP72 SRPK1 SRPRA SRSF1 SRSF10 SRSF12 SRSF2 SRSF3 SRSF4 SRSF5 SRSF6 SRSF7 SRSF8 SRSF9 SSB SSBP1 SSR1 SSRP1 STAU1 STAU2 STRAP STRBP STT3B SUGP2 SUMO1 SUPT16H SUPT5H SURF4 SURF6 SYNCRIP SYNE1 SYNE2 TACO1 TAF15 TAGLN2 TARDBP TBL2 TCEA1 TCOF1 TCP1 TECR TENT4B TEX12 THEMIS THOP1 THRAP3 TIA1 TIAL1 TKT TMA7 TMED10 TMEM33 TNPO1 TOMM22 TOP2A TOP3B TP53 TRA2A TRA2B TRIM25 TRIM56 TRMT10C TRMT1L TRMT2A TRUB2 TSLIG3A TSLIG3B TSPAN10 TSR1 TTN TUBB TUBB4B TUFM TUT4 TUT7 TXN U2AF1 U2AF2 UBA1 UBAP2 UBAP2L UPF1 URB1 USP10 USP33 UTP11 UTP14A UTP15 UTP18 UTP20 UTP3 UTP4 UTP6 VARS1 VCP VDAC1 VIM VPS13C VPS26A VPS4A WDR1 WDR3 WDR33 WDR43 WDR46 WDR75 XPO1 XPO5 XRCC5 XRCC6 XRN1 XRN2 YBX1 YBX2 YBX3 YLPM1 YTHDC1 YTHDC2 YTHDF1 YTHDF2 YTHDF3 YWHAE ZC3H11A ZC3H14 ZC3H15 ZC3H7A ZC3H7B ZC3HAV1 ZCCHC3 ZCCHC7 ZCRB1 ZFR ZNF326 ZNF385B ZNF44 ZNF568 ZNF622 ZNFX1

Column: mmc2.xlsx-4hpi-_uninfect_semiquant-Unnamed_0; mmc2.xlsx-4hpi-_uninfect_semiquant-Unnamed_1
Genes (15): ABT1 BTF3L4 CCDC59 CHD1 ESF1 GRWD1 HSPA5 IFI16 KPNA2 NOL8 RBM12 RPS17 SURF6 SYNE2 TRUB2

Column: mmc2.xlsx-18hpi-uninfect_semiquant-Unnamed_0
Genes (21): AP3D1 ARHGEF1 CDK18 CKAP5 DHX29 DHX8 EIF3E EIF3J GRWD1 HSPA5 IFIT5 KRI1 MAP1S NEMF NFX1 RBM12 RBM20 RNPS1 SRPRA SUMO1 SYNE2

Column: mmc2.xlsx-18hpi-uninfect_semiquant-Unnamed_1
Genes (23): AP3D1 ARHGEF1 CDK18 CKAP5 DHX29 DHX8 EIF3E EIF3J GRWD1 HSPA5 IFIT5 KRI1 MAP1S NEMF NFX1 PRSS57 RBM12 RBM20 RNPS1 SH2D3C SRPRA SUMO1 SYNE2

Column: mmc6.xlsx-Gemin5_vs_GFP_combined-Gene_names; mmc6.xlsx-Gemin5_no_virus_vs_GFP_no_virus-Gene_names; mmc6.xlsx-Gemin5_virus_vs_GFP_virus-Gene_names; mmc6.xlsx-Gemin5_virus_vs_Gemin5_no_virus-Gene_names
Caption: See also Figure S7 and **Table S5**  Table S5. GEMIN5 Protein Interactors Identified by Quantitative Proteomics, Related to Figure 7This table includes the proteomic analysis of GEMIN5-eGFP and eGFP IPs. It also shows the comparison of GEMIN5 IPs in uninfected and infected cells
Genes (1501): A2ML1 AAAS AAR2 AARS2 AASDHPPT ABCA12 ABCD3 ABCE1 ABCF1 ABCF2 ABT1 ACACA ACAD11 ACADM ACADVL ACIN1 ACLY ACO2 ACOT9 ACSL3 ACTB ACTBL2 ACTG1 ACTL6A ACTR2 ACTR3 ADAP1 ADAR ADH5 ADRM1 ADSL ADSS2 AGA AGK AGL AGPS AHCY AHSA1 AIFM1 AIMP1 AIMP2 AKAP13 AKAP8 AKAP8L ALDH16A1 ALDH18A1 ALDH1B1 ALDH2 ALDOA ALDOC ALKBH7 ALOX12B ALYREF ANKRD52 ANO4 ANXA1 AP1G1 AP1M1 AP2M1 AP2S1 AP3B1 AP3D1 AP3M1 AP3S1 APEH APIP APMAP APOBEC3F APOD APRT ARCN1 ARF4 ARF5 ARFGAP2 ARFGEF1 ARFIP1 ARG1 ARGLU1 ARHGEF1 ARHGEF2 ARHGEF7 ARL1 ARL2 ARL6IP4 ARPC1A ARPC1B ARPC2 ARPC4 ASAH1 ASCC1 ASCC3 ASF1A ASF1B ASNS ASS1 ATAD1 ATG4B ATIC ATP1A1 ATP1A3 ATP2A2 ATP5F1A ATP5F1B ATP5F1C ATP5MF ATP5MG ATP5MK ATP5PO ATP8A2 ATXN2L AURKAIP1 AZGP1 BACC1 BAG2 BANF1 BAZ1A BCAS2 BCAT1 BCCIP BCLAF1 BCS1L BLM BLMH BLVRA BMS1 BRDT BRIX1 BRWD1 BSG BUB3 C19orf53 C1QBP C1orf35 C8orf33 CA2 CAAP1 CAD CALM1 CALML3 CALML5 CAMK2D CAND1 CAPN1 CAPN2 CAPNS1 CAPRIN1 CAPZA1 CAPZA2 CAPZB CASP14 CASP3 CAT CBFA2T2 CBLL1 CBS CBX3 CC2D2A CCDC137 CCDC158 CCDC47 CCDC59 CCDC86 CCNT1 CCT2 CCT3 CCT4 CCT5 CCT6A CCT7 CCT8 CD4 CDC123 CDC45 CDC5L CDK1 CDK12 CDK4 CDK9 CDSN CENPU CENPV CEPT1 CFAP20 CFL1 CHAF1A CHD1 CHD4 CHERP CHLSN CHP1 CHTOP CHUK CIAO2B CIRBP CKAP5 CKB CKMT1A CLIC1 CLINT1 CLNS1A CLTA CLTC CLUH CMAS CMSS1 CMTR1 CNGA1 CNIH4 CNN3 CNOT7 CNOT9 CNPY2 CNTROB COASY COL6A6 COPA COPB1 COPB2 COPE COPG1 COPG2 COPZ1 COQ8A CORO1C COX7A2 CPSF1 CPSF2 CPSF6 CPVL CREBRF CREG1 CRNKL1 CRNN CRY1 CS CSE1L CSNK2A2 CSNK2B CSTA CTCF CTPS1 CTR9 CTSB CTSC CTSD CTTN CUL1 CUL3 CUL4B CYC1 DAB2IP DAP3 DARS1 DARS2 DBN1 DCAF7 DCD DCPH1 DCTN1 DDAH1 DDB1 DDOST DDX1 DDX17 DDX18 DDX20 DDX21 DDX23 DDX24 DDX27 DDX28 DDX31 DDX41 DDX42 DDX46 DDX47 DDX49 DDX5 DDX50 DDX52 DDX54 DDX55 DDX56 DDX6 DEK DET1 DFFB DHCR24 DHFR DHRS7B DHX15 DHX16 DHX29 DHX30 DHX36 DHX37 DHX38 DHX57 DHX9 DIAPH1 DICER1 DIMT1 DIP2C DIS3 DKC1 DLD DLGAP5 DNAAF8 DNAJA1 DNAJA2 DNAJA3 DNAJC21 DNAJC9 DNM2 DNMT1 DNPH1 DPM1 DPP3 DPYSL2 DPYSL5 DRG1 DRG2 DROSHA DSC1 DSC3 DSG1 DSP DSTN DTYMK DYNC1H1 DYNC1I2 DYNLL1 DYNLL2 DZIP1 EBNA1BP2 ECD ECH1 ECHDC1 ECHS1 ECM1 EDC4 EEF1A2 EEF1B2 EEF1D EEF1E1 EEF1G EEF2 EEPD1 EFNA4 EFTUD2 EIF2A EIF2AK2 EIF2B1 EIF2B4 EIF2S1 EIF2S2 EIF3A EIF3B EIF3D EIF3F EIF3G EIF3I EIF3L EIF3M EIF4E EIF4G1 EIF5B EIF6 ELAC2 ELAVL1 ELMOD2 ELOA ELOB ELOC ELP1 ELP3 EMC1 EMC8 EMD ENDOV ENO1 EPHB6 EPPK1 EPRS1 ERCC2 ERCC3 ERH ERLIN2 ERO1A ESF1 ESYT2 ETF1 ETFA EVC2 EVI5L EVPL EWSR1 EXOSC10 EXOSC4 EXOSC9 F10 FABP5 FADS2 FAF2 FAM120A FAM194C FAP FARSA FARSB FASN FAU FBL FBLL1 FBXO17 FBXO9 FBXW4 FDPS FECH FEN1 FERMT2 FHOD1 FIP1L1 FKBP10 FLII FLNA FLOT1 FMR1 FN1 FNDC5 FREM3 FSCN1 FSIP2 FTH1 FTSJ1 FTSJ3 FUS FXR2 G3BP1 G3BP2 GADD45GIP1 GALK1 GALNT2 GANAB GAPDH GAPDHS GAPVD1 GAR1 GART GATAD2A GBE1 GCLM GCN1 GDI1 GDI2 GDPD3 GEMIN4 GEMIN5 GEMIN6 GEMIN7 GEMIN8 GFM1 GFPT1 GGCT GIT1 GIT2 GLA GM2A GMPS GNAI1 GNB1 GNL1 GNL2 GNL3 GNL3L GOLGB1 GPATCH4 GPI GREB1 GRWD1 GSDMA GTF3C1 GTF3C5 GTPBP10 GTPBP4 GYS1 H1-0 H1-10 H1-2 H1-3 H1-4 H4C1 HACD3 HACL2 HADH HADHA HADHB HAL HAX1 HBB HDAC1 HDAC2 HECTD1 HELLS HERC5 HEXA HEXB HIGD1A HINT1 HIRA HK1 HK2 HMGA1 HMGA2 HMGCL HNRNPA0 HNRNPA2B1 HNRNPA3 HNRNPAB HNRNPC HNRNPD HNRNPDL HNRNPF HNRNPH1 HNRNPH2 HNRNPK HNRNPL HNRNPM HNRNPR HNRNPU HNRNPUL1 HNRNPUL2 HP1BP3 HPRT1 HS2ST1 HSD17B10 HSD17B12 HSD17B4 HSP90AA1 HSP90AB1 HSP90B1 HSPA1B HSPA4 HSPA5 HSPA8 HSPA9 HSPB1 HSPD1 HSPH1 HUWE1 IARS1 IDE IDH1 IDH3B IDH3G IDI1 IFT172 IGF2BP1 IGF2BP2 IGF2BP3 IGF2R IK ILF2 ILF3 IMMT IMPDH2 INA INTS9 IPO5 IPO7 IPO9 IQGAP1 IQGAP2 IRF2 IRS4 ITGA9 JUP KANK3 KARS1 KATNAL2 KCTD17 KHDRBS1 KIF21A KIF23 KIF2A KIF2C KIF3A KIF5B KIFBP KLHL12 KLK10 KMT2A KNOP1 KPLCE KPNA1 KPNA2 KPNA3 KPNA6 KPNB1 KPRP KRI1 KRR1 KRT18 KRT2 KRT6B KYAT3 L1TD1 LAMA5 LAMB1 LAMP1 LANCL2 LARP1 LARP4 LARP7 LARS1 LAS1L LBR LCN2 LDHA LDHB LEO1 LGALS3BP LGALS7 LIG1 LIG3 LIMA1 LIMS1 LIN28B LLGL1 LLPH LMAN1 LMF2 LMNA LMNB1 LRRC17 LRRC40 LRRC41 LRRC47 LRRC59 LSG1 LSM12 LSM14A LSS LTA4H LTF LTV1 LUC7L LUC7L2 LUC7L3 LUZP1 LYAR LYST LYZ MACROH2A1 MAD2L1 MAGT1 MAML2 MAP1B MAP1S MAP7D1 MAPRE2 MARK2 MAT2A MATR3 MCFD2 MCM10 MCM2 MCM3 MCM4 MCM5 MCM6 MCM7 MCMBP MED19 MED24 MED31 MEMO1 MEPCE METTL13 MGST1 MIF MKI67 MKRN2 MLF2 MLST8 MMS19 MND1 MOGS MORC2 MOSPD3 MOV10 MRI1 MRPL10 MRPL11 MRPL13 MRPL14 MRPL15 MRPL16 MRPL17 MRPL18 MRPL19 MRPL2 MRPL20 MRPL21 MRPL22 MRPL23 MRPL24 MRPL27 MRPL28 MRPL3 MRPL32 MRPL35 MRPL37 MRPL38 MRPL39 MRPL4 MRPL40 MRPL41 MRPL42 MRPL43 MRPL44 MRPL45 MRPL46 MRPL47 MRPL48 MRPL49 MRPL50 MRPL51 MRPL52 MRPL55 MRPL57 MRPL58 MRPL9 MRPS10 MRPS12 MRPS14 MRPS15 MRPS16 MRPS17 MRPS18A MRPS18B MRPS21 MRPS22 MRPS24 MRPS25 MRPS26 MRPS27 MRPS30 MRPS31 MRPS33 MRPS34 MRPS35 MRPS5 MRPS7 MRPS9 MRTO4 MSH2 MSH3 MSH6 MSI1 MSI2 MT-ATP6 MT-CO2 MTA1 MTCH1 MTDH MTHFD1 MTMR9 MTO1 MTREX MYBBP1A MYEF2 MYH10 MYH14 MYH2 MYH7B MYH9 MYL6 MYO1B MYO1C MYO1D MYO1E MYO3B MYO6 NAA15 NAA25 NACA NAE1 NAMPT NAP1L1 NAT10 NCAPD3 NCAPH NCCRP1 NCKAP1 NCLN NDRG1 NDUFA13 NDUFA5 NDUFA6 NDUFA9 NDUFB10 NDUFS1 NDUFS2 NDUFS3 NDUFS7 NEK10 NFXL1 NHLRC2 NHP2 NIFK NIP7 NIPSNAP1 NKAP NKRF NMD3 NME4 NMNAT1 NOL12 NOL9 NOLC1 NOM1 NONO NOP10 NOP14 NOP16 NOP2 NOP53 NOP56 NOP58 NPEPPS NPHP3 NPM1 NPM3 NPTX1 NRDC NRXN2 NSF NSMF NSUN2 NT5DC2 NUCLEOLIN NUDCD1 NUDT19 NUFIP2 NUP107 NUP133 NUP155 NUP210 NUP54 NUP93 NUSAP1 OAT ODR4 OSBPL9 OSGEP OSTC OTUB1 OXA1L OXCT1 P4HA1 PABPC1 PABPC4 PABPN1 PAF1 PAFAH1B1 PAICS PAIP2 PAK1IP1 PAK4 PARP1 PARP2 PCBP1 PCBP2 PCID2 PCM1 PCNA PDCD2L PDCD6 PDCD6IP PDE12 PDHB PDIA3 PDXP PEG10 PELO PES1 PFAS PFKL PFKM PFKP PFN2 PGAM5 PGD PGK1 PGM1 PGM2 PGM3 PHB1 PHB2 PHF21A PHF6 PHGDH PHLDB2 PIGK PIGT PIP PIP4P1 PIP5K1A PISD PITRM1 PKM PKN1 PKN2 PKP1 PLA2G4F PLCB3 PLCG1 PLEC PLK1 PLOD1 PLRG1 PM20D1 PMPCA PMPCB PNN PNP POF1B POFUT1 POLA1 POLD1 POLD2 POLE POLE3 POLR1A POLR1C POLR1D POLR1E POLR1G POLR2A POLR2B POLR2C POLR2E POLR2H POLR2K POLR2L POLRMT POP1 POP7 POR PPAN PPFIBP2 PPIA PPIG PPIL3 PPL PPP1CC PPP1R7 PPP6R3 PRDM10 PRDX1 PRDX2 PRDX3 PRDX4 PRDX6 PREP PREPL PRH1 PRIM2 PRKAG1 PRKCA PRKCSH PRKDC PRKRA PRMT3 PRMT5 PRP4K PRPF19 PRPF3 PRPF38B PRPF4 PRPF40A PRPF6 PRPF8 PRPSAP1 PRPSAP2 PRRC2A PRRC2C PRSS3 PSIP1 PSMA1 PSMA2 PSMA3 PSMA4 PSMA5 PSMA6 PSMB3 PSMB4 PSMB5 PSMB6 PSMB7 PSMC1 PSMC2 PSMC3 PSMC4 PSMC5 PSMC6 PSMD1 PSMD10 PSMD14 PSMD2 PSMD3 PSMD4 PSMF1 PTCD2 PTCD3 PTDSS1 PTGES3 PUF60 PUM3 PURA PURB PUSL1 PWP1 PYCR3 PYGB PYGL QNG1 RABGGTA RACGAP1 RACK1 RAD50 RAE1 RALY RAN RANBP1 RANBP2 RANGAP1 RARS1 RBBP4 RBBP7 RBBP8 RBM10 RBM14 RBM15 RBM25 RBM28 RBM34 RBM39 RBM42 RBMX2 RBX1 RCC1 RCN2 RD3 RECQL REPIN1 RERE REXO4 RFC1 RFC2 RFC3 RFC5 RIOX1 RMND1 RNF157 RNF32 RNH1 RNPEP RNPS1 RO60 RPA1 RPA2 RPA3 RPF2 RPL10 RPL10A RPL11 RPL12 RPL13 RPL13A RPL14 RPL15 RPL17 RPL18 RPL18A RPL19 RPL21 RPL22 RPL23 RPL23A RPL24 RPL26 RPL26L1 RPL27 RPL27A RPL28 RPL29 RPL3 RPL30 RPL31 RPL32 RPL34 RPL35 RPL35A RPL36 RPL36A RPL36AL RPL37A RPL38 RPL4 RPL5 RPL6 RPL7 RPL7A RPL8 RPL9 RPLP1 RPLP2 RPN1 RPN2 RPS11 RPS12 RPS13 RPS14 RPS15 RPS15A RPS16 RPS17 RPS18 RPS19 RPS2 RPS20 RPS23 RPS24 RPS25 RPS27 RPS27L RPS29 RPS3 RPS3A RPS4X RPS5 RPS6 RPS6KA3 RPS7 RPS8 RPS9 RPSA RPTOR RRBP1 RRM2 RRP1 RRP12 RRP15 RRP1B RRP7A RRP8 RRS1 RSL1D1 RSL24D1 RTCB RTRAF RUSC1 RUVBL2 S100A14 S100A6 S100A8 S100A9 S100P SACS SAMHD1 SAMM50 SAP18 SAP30BP SARS2 SART1 SART3 SBF1 SBNO1 SCAF1 SCD SCN7A SCRIB SDAD1 SDF4 SDHA SDK2 SEC11A SEC13 SEC16A SEC23A SEC23B SEC23IP SEC24A SEC24C SEC61A1 SEPTIN7 SERBP1 SERPINB12 SERPINB3 SERPINH1 SET SF3B1 SF3B3 SF3B4 SF3B6 SFPQ SFXN1 SFXN3 SFXN4 SHMT2 SIL1 SIMC1 SIN3A SINHCAF SKIC2 SKIC8 SKP1 SKP2 SLC16A1 SLC17A8 SLC1A5 SLC25A1 SLC25A10 SLC25A11 SLC25A13 SLC25A3 SLC25A4 SLC25A5 SLC25A6 SLC26A3 SLFN11 SLTM SMARCA4 SMARCA5 SMARCE1 SMC1A SMC2 SMC3 SMC4 SMCHD1 SMG7 SMN1 SMPD4 SMR3B SND1 SNIP1 SNRNP200 SNRNP40 SNRNP70 SNRPA SNRPA1 SNRPB2 SNRPC SNRPD1 SNRPD2 SNRPD3 SNRPE SNRPF SNRPG SNX17 SNX27 SON SPARCL1 SPATS2 SPATS2L SPCS2 SPOUT1 SPTBN2 SPTLC1 SQSTM1 SRBD1 SREK1 SRM SRP14 SRP19 SRP68 SRP72 SRP9 SRPK1 SRPK2 SRPRA SRPRB SRRM1 SRRM2 SRRT SRSF1 SRSF10 SRSF11 SRSF12 SRSF3 SRSF4 SRSF5 SRSF6 SRSF7 SRSF9 SSB SSBP1 SSR1 SSR4 SSRP1 STARD9 STAT1 STAU1 STAU2 STK17B STK26 STRAP STRBP STRN STT3A STT3B SUB1 SUCLA2 SUCLG1 SUPT16H SURF6 SUSD1 SYNCRIP SYNJ2 TAF15 TARBP2 TARDBP TARS1 TARS2 TBC1D15 TBL2 TCERG1 TCOF1 TCP1 TDRD3 TECR TENM4 TEX10 TFAM TFB1M TFDP2 TFG TFRC TGM1 TGM3 THEM6 THOC2 THOC3 THRAP3 THUMPD3 TIMM44 TIMM50 TIPRL TKT TLE1 TLE3 TLE5 TM9SF2 TMA16 TMED10 TMED2 TMED5 TMED7 TMED9 TMEM33 TMEM43 TMEM97 TMPO TMX2 TNC TNFAIP2 TNS1 TOMM22 TOP1 TOP2A TOP2B TOPORS TP53RK TPP1 TPT1 TRA2A TRA2B TRAP1 TRERF1 TRIM27 TRIM28 TRIM31 TRIP13 TRMT10C TRMT112 TRMT2A TRMT6 TRMT61A TSFM TSLIG3A TSLIG3B TSR1 TTC7A TTLL12 TTN TUBA1C TUBAL3 TUBB TUBB2A TUBB2B TUBB6 TUBB8 TUBGCP2 TUBGCP3 TUFM TXN U2AF1 U2AF2 U2SURP UBA1 UBA2 UBA3 UBAP2L UBE2G2 UBE2O UBE2S UBE2V2 UBE2Z UBE3A UBTF UCHL5 UGDH UGP2 UNC45A UPF1 UPF3B UQCRC1 UQCRC2 UQCRQ USP10 USP39 UTP15 UTP18 UTP23 UTP3 VARS1 VCP VDAC1 VDAC2 VDAC3 VIM VPS26A VPS29 VPS35 VRK1 WARS1 WBP4 WDFY3 WDHD1 WDR1 WDR11 WDR12 WDR18 WDR3 WDR33 WDR41 WDR5 WDR55 WDR6 WDR62 WDR77 WDR82 WDR87 WHRN XPNPEP2 XPO1 XRCC1 XRCC5 XRCC6 XRN2 YARS2 YBX1 YBX3 YKT6 YTHDC2 YWHAB YWHAE YWHAG YWHAZ ZBED3 ZC3H13 ZC3H18 ZC3HAV1 ZCCHC3 ZCCHC8 ZFP64 ZFP91 ZFR ZG16B ZNF175 ZNF281 ZNF326 ZNF346 ZNF512B ZNF593 ZNF622 ZNF629 ZNF728 ZNF768 ZNF771
